Paper: PMC4636226 (part 9 of 18)
Source: Rummagene, which extracts columns of genes from supplementary tables. Genes are given as human symbols even where the study used another organism, and not in the table's order.

Column: pone.0141171.s004.xls-Genes_Down_mRNA-Unnamed_7
Genes (1051): A1BG, AAR2, ABCG1, ABHD14B, ABHD17B, ABI1, ACBD3, ACSL3, ADI1, ADIPOR1, ADNP, ADNP2, ADPRS, AK3, AK5, AKAP8, AKIRIN1, ALG13, ALG2, ALKBH5, ALKBH7, ALYREF, AMFR, ANKH, ANKRD39, ANTXR2, ANXA2R, APBB1, APP, ARF1, ARF4, ARHGAP5, ARID5A, ARIH1, ARL4A, ARL4C, ARL8B, ARMC8, ARPP19, ARRDC2, ASF1A, ASNSD1, ATG16L1, ATP2B1, ATP6V0C, ATP6V1E1, ATXN1, ATXN1L, ATXN7, AZIN1, B4GALT1, BACH1, BACH2, BAG5, BBIP1, BBX, BCAS2, BCAS4, BCCIP, BCL2A1, BCL3, BCL9L, BCLAF1, BHLHE40, BLOC1S4, BLOC1S6, BNIP2, BNIP3L, BRD1, BRIX1, BRWD1, BTF3, BTF3L4, BTG1, BTG2, BZW1, C16orf54, C19orf53, C1D, C3orf38, C8orf33, C9orf78, CALM1, CAMK2D, CAMK4, CAMLG, CAMTA1, CANT1, CARD19, CASK, CBX4, CCDC12, CCDC28A, CCDC47, CCDC59, CCDC71, CCNG2, CCNH, CCNI, CCNT1, CCR4, CCR7, CCT4, CD28, CD4, CD40LG, CD44, CD5, CD55, CD59, CD74, CD83, CDC34, CDC42SE2, CDCA4, CDK16, CDK17, CDKN1A, CDKN1B, CDR2, CEBPB, CEBPZ, CELF2, CEMIP2, CERK, CFD, CGRRF1, CHD1, CHIC2, CHLSN, CHMP2B, CHMP3, CHPT1, CHRAC1, CIRSR, CKAP4, CLC, CLP1, CNOT6L, CNOT7, CNOT8, COG3, COMMD2, COMMD5, COMMD6, COP1, COPB1, COPS4, COQ10B, COQ8A, COX17, COX4I1, COX7A2, COX7C, CPQ, CREBBP, CREM, CRKL, CRLF3, CRNKL1, CRY2, CRYBG1, CSGALNACT1, CSGALNACT2, CSNK1A1, CSNK1D, CSNK1G3, CSRNP1, CTDP1, CTDSPL2, CTNNB1, CTR9, CTSH, CUL2, CUL3, CUL5, CXCR3, CXCR4, CYB5R3, CYCS, CYTIP, DAZAP2, DBF4, DCTN4, DCTN6, DCUN1D5, DCXR, DDIT4, DDX1, DDX21, DDX24, DDX28, DDX3X, DDX47, DDX6, DEDD2, DEGS1, DENND10, DERL1, DERL2, DHRS3, DHX40, DHX8, DIABLO, DIS3, DLD, DNAJA1, DNAJA2, DNAJB1, DNAJB6, DNAJB9, DNAJC5, DNTTIP2, DOCK10, DPM1, DPM3, DRAM2, DUSP1, DUSP11, DUSP16, DUSP2, DUSP5, DYM, DYNLT1, DYNLT3, EAPP, ECD, EEF1B2, EEF1D, EHD4, EID2, EIF1, EIF1AD, EIF1AX, EIF1B, EIF2AK3, EIF3D, EIF3E, EIF3F, EIF3H, EIF3K, EIF3L, EIF3M, EIF4A3, EIF4B, EIF4E, EIF5, ELF1, ELMO1, ELOA, ELOC, EMC10, EMC3, EMC6, EMC7, ESD, ETF1, EVI2A, EXOSC6, EXOSC9, EZR, FAM107B, FAM161B, FAM168B, FAM177A1, FAM32A, FAM53C, FASN, FASTKD5, FAU, FBL, FBXL14, FBXL17, FBXL3, FBXO28, FBXO3, FBXO33, FBXO34, FBXO7, FCER1A, FEN1, FHIT, FOSL2, FOXN3, FOXO1, FOXP1, FRAT1, FRAT2, FSAF1, FTH1, FTL, FTO, FURIN, FYTTD1, FZR1, G3BP2, GABARAPL1, GABPB1, GADD45A, GADD45B, GAR1, GATA3, GCC1, GGPS1, GLO1, GLUL, GMEB2, GNA12, GNA13, GNAI3, GNAQ, GOLGA7, GOLPH3, GOLT1B, GORASP2, GOSR1, GPN1, GPR132, GPR18, GPR183, GPX4, GRPEL1, GRWD1, GSPT1, GSTM1, GTF2A2, GTF2B, GTF3C1, GTPBP4, GYG1, GYPC, GZMK, H2AJ, H2AX, HAUS2, HAUS3, HBP1, HEBP2, HERPUD1, HIF1A, HIVEP1, HLA-A, HLA-C, HLA-DQA1, HLA-DQB1, HLA-DRA, HLA-F, HNRNPA0, HNRNPA1L3, HNRNPLL, HNRNPUL1, HPS6, HSD17B11, HSPA13, HSPA5, HSPA9, ICAM3, ICOS, IDI1, IER2, IER5, IFNGR1, IFRD1, IGLL5, IKZF5, IL16, IL6R, IMP3, IMPA1, ING3, INPP4B, INPP5K, INSIG1, IP6K1, IREB2, IRF1, IRF2BP1, IRF2BP2, IRF2BPL, IRS2, ISCA1, ISG20L2, IST1, ITGAE, ITM2A, ITM2C, ITPKB, JADE1, JCHAIN, JMJD6, JOSD1, JUN, JUNB, JUND, KANSL2, KAT5, KAT6A, KAT7, KBTBD2, KCNQ1, KCTD10, KCTD2, KCTD5, KDM2A, KDM6A, KDM6B, KGD4, KIAA1143, KLF11, KLF16, KLF2, KLF3, KLHL24, KLRB1, KMT2E, KPNA3, KPNA4, KRAS, KRR1, KRT1, KRT10, LAMTOR3, LAMTOR5, LAPTM4A, LAPTM5, LEPROTL1, LGALS3, LITAF, LLPH, LRBA, LRIG1, LRRC59, LRRC75A, LRRC8C, LTAP1, LYPD3, LYSMD2, MAFK, MAGEH1, MAGOH, MALSU1, MAML2, MAP1LC3B, MAP3K3, MAP3K8, MAPK1IP1L, MAPRE1, MARCHF7, MAX, MBD5, MBIP, MCM6, MCPH1, MED10, MED13L, MED28, MED30, MED4, MED6, MEF2D, MEPCE, METAP2, METRNL, METTL16, METTL21A, METTL9, MFSD11, MGAT4A, MGAT5, MIDEAS, MIDN, MIEF1, MIMS2, MIS12, MLLT3, MMADHC, MMP24OS, MOAP1, MOB3A, MOB4, MORF4L1, MPC2, MPHOSPH10, MPP7, MRFAP1, MRFAP1L1, MRM3, MRPL22, MRPL3, MRPL33, MRPL39, MRPL47, MRPL49, MRPL53, MRPL54, MRPS10, MRPS18A, MRPS22, MSL2, MSRA, MTERF4, MTFP1, MTHFD2, MTMR14, MTMR6, MTREX, MTSS1, MUL1, MXD4, MXI1, MXRA7, MYADM, MZB1, MZT2A, MZT2B, NAA50, NACA, NAMPT, NCOA3, NCOA5, NDE1, NDEL1, NDRG1, NDUFA5, NDUFAF4, NDUFC1, NDUFC2, NDUFV2, NENF, NFE2L2, NFKBIB, NFU1, NGRN, NIFK, NINJ1, NIPA2, NOB1, NOP53, NR1D2, NR1H2, NR3C1, NR4A1, NR4A2, NRAS, NRBF2, NRF1, NSA2, NSMCE3, NTMT1, NUDT16L1, NUDT4, NUP54, NXT1, ODC1, ORAI2, OSBP, OSER1, OSM, OST4, OTUD1, OTULINL, P2RY10, PAF1, PAFAH1B2, PAG1, PAIP1, PAIP2, PARL, PASK, PCIF1, PDCD4, PDCD7, PDCL3, PDE4B, PDE4D, PDP1, PDS5B, PELI1, PER1, PET100, PEX2, PFDN2, PFDN5, PFKFB3, PGRMC2, PHAX, PHF12, PHF3, PHF5A, PHRF1, PIK3CA, PIK3IP1, PIK3R1, PIM3, PITHD1, PITPNC1, PJA2, PLAA, PLEKHA2, PLIN2, PLK3, PNO1, PNPLA8, POLR1E, POLR2D, POLR2J, POLR2K, POLR2M, PPM1A, PPM1B, PPP1CB, PPP1R15B, PPP1R16B, PPP1R8, PPP2CA, PPP3R1, PPP4R3A, PPP6C, PRDM2, PRKCB, PRKX, PRNP, PRPF18, PRPF38A, PRPF6, PRRC1, PSMD12, PSMD6, PSMD7, PSMG2, PTGER4, PTMA, PTP4A1, PTPN1, PTRHD1, PWP1, PYM1, RAB11FIP4, RAB14, RAB18, RAB1A, RAB21, RAB2A, RAB30, RAB35, RAB43, RAB5A, RAB8B, RACK1, RAE1, RALA, RANBP2, RAP2B, RAP2C, RAPGEF6, RARA, RASSF2, RASSF3, RB1CC1, RBBP6, RBM12, RBM18, RBM23, RBM27, RBM34, RBM38, RBMX2, RCE1, RCHY1, RCL1, RELA, RELB, RFC1, RFTN1, RGCC, RGS1, RGS2, RHEB, RHNO1, RHOF, RHOG, RHOH, RILPL2, RIN3, RIT1, RLIG1, RNASEH1, RNF11, RNF114, RNF125, RNF130, RNF138, RNF139, RNF19B, RNF25, RNF4, RNF41, RNF6, RNF7, RNMT, RO60, RPF1, RPL10A, RPL11, RPL14, RPL15, RPL17, RPL18, RPL18A, RPL19, RPL21, RPL22, RPL23, RPL24, RPL26, RPL27, RPL27A, RPL29, RPL30, RPL31, RPL32, RPL34, RPL35, RPL35A, RPL36, RPL36AL, RPL37, RPL37A, RPL38, RPL39, RPL41, RPL5, RPL6, RPL7, RPL7L1, RPL8, RPL9, RPLP0, RPLP2, RPS10, RPS11, RPS12, RPS13, RPS14, RPS15, RPS15A, RPS16, RPS2, RPS20, RPS21, RPS23, RPS27A, RPS28, RPS29, RPS3, RPS4X, RPS5, RPS7, RPS8, RPSA, RRAGA, RRM1, RRN3, RSBN1, RSL1D1, RSL24D1, RUNX3, RWDD1, S100A9, S100B, S1PR1, S1PR4, SAMSN1, SAP18, SAP30BP, SAR1A, SARAF, SART3, SBDS, SC5D, SCAF8, SDCBP, SDE2, SDF2, SDHAF2, SEC14L2, SEC62, SECISBP2L, SELENOK, SELENOM, SELENOS, SELENOT, SERINC1, SERINC5, SERP1, SESN3, SETD1B, SF3A1, SF3B5, SFXN1, SGK1, SGTB, SH2B3, SH2D1A, SH3YL1, SIAH2, SIK1, SIK3, SIN3A, SINHCAF, SIRAL2, SIRT1, SIVA1, SKI, SLA, SLAIN1, SLBP, SLC16A3, SLC2A3, SLC35E1, SLC3A2, SLC41A3, SLC5A6, SLC61A1, SLC66A2, SLC7A5, SLCO3A1, SLIRP, SLU7, SMAD7, SMAP2, SMC3, SMIM12, SMIM15, SMIM26, SMNDC1, SMU1, SNN, SNRK, SNRNP27, SNRNP40, SNRPB2, SNRPD2, SNRPF, SNRPG, SNU13, SNW1, SNX2, SNX29, SOCS1, SP3, SPINT2, SPOCK2, SPPL3, SPRING1, SPTY2D1, SQSTM1, SRGN, SRP68, SRPK2, SRPRB, SRSF3, SS18L2, SSBP2, SSR2, STAG1, STARD10, STAT3, STK17A, STK17B, STRAP, STX5, SUMO1, SUMO3, SVBP, SVIP, SYAP1, SYF2, SYPL1, SYS1, TADA2B, TAF7, TAMALIN, TBC1D10A, TBC1D15, TBC1D31, TBPL1, TCP11L2, TDG, TECR, TENT4B, TENT5C, TERF1, TERF2, TERF2IP, TFAM, TFG, TFIP11, TGFB1, TGFBR2, TGIF1, TGIF2, THAP12, THAP5, THAP7, THRA, THRAP3, THUMPD1, THUMPD3, TIMM10, TIMM10B, TIMM17A, TIMM9, TIPARP, TLE3, TLNRD1, TM2D2, TM2D3, TMA7, TMBIM1, TMCO1, TMED7, TMEM127, TMEM167B, TMEM185B, TMEM203, TMEM204, TMEM245, TMEM256, TMEM263, TMEM50A, TMEM70, TMEM9, TMEM9B, TMX4, TNFAIP3, TNIK, TNRC18, TOE1, TOM1, TOMM20, TOMM22, TOMM5, TOMM7, TOMM70, TOR1AIP1, TP53BP2, TPM4, TPRG1L, TRAF3, TRAM1, TRMO, TRMT10C, TSFM, TSG101, TSHZ1, TSN, TSPAN18, TSPYL1, TSR2, TSSC4, TUBA4A, TUBB4B, TXNDC11, TXNDC5, TYW1, UBA52, UBAP1, UBC, UBE2B, UBE2H, UBE2J1, UBE2N, UBE2S, UBE3A, UBL3, UBQLN1, UMAD1, UPRT, UQCRB, USE1, USP1, USP10, USP12, USP22, USP3, USP36, USP38, USP9X, UTP3, UTP4, UVRAG, UXT, VAMP3, VAPA, VEZF1, VIRMA, VPS25, VPS26A, VPS37B, VPS4B, VPS51, WBP11, WDR20, WDR33, WDR43, WDR48, WDR70, WDR74, WDR82, WDR89, WHAMM, WTAP, YIPF5, YJU2, YPEL3, YPEL5, YTHDF1, YTHDF2, YTHDF3, YWHAG, YWHAZ, ZBTB10, ZBTB18, ZBTB35, ZBTB7A, ZC3H12A, ZC3H13, ZC3H7A, ZCCHC10, ZDHHC7, ZFAND2A, ZFAND3, ZFP36, ZFR, ZNF274, ZNF317, ZNF331, ZNF362, ZNF394, ZNF395, ZNF410, ZNF506, ZNF511, ZNF622, ZNF644, ZNF672, ZNF830, ZPR1, ZRANB1, ZSCAN25

Column: pone.0141171.s004.xls-Genes_Down_mRNA-Unnamed_8
Genes (1273): A1BG, AAR2, ABCE1, ABCG1, ABHD17B, ABI1, ACBD3, ACVR1, ADIPOR1, ADNP2, ADPRS, AEN, AIMP1, AK3, AK5, AKAP8, AKIRIN1, AKIRIN2, ALG13, ALG2, ALG5, ALKBH5, ALKBH7, ALYREF, AMD1, AMFR, ANKRD39, ANTXR2, ANXA7, AP3B1, AP3S1, AP5M1, APP, ARF1, ARF4, ARHGAP15, ARHGAP5, ARHGDIA, ARID5A, ARIH1, ARL14EP, ARL4A, ARL4C, ARL6IP1, ARL8A, ARL8B, ARMC8, ARPP19, ARRDC2, ASB8, ASF1A, ASNSD1, ATF7IP2, ATG16L1, ATG5, ATP2B1, ATP5MJ, ATP6V0C, ATP6V1E1, ATP6V1G1, ATXN1, ATXN1L, ATXN7, AZIN1, B3GNT2, B4GALT1, BACH1, BACH2, BAG3, BAG5, BBX, BCAS2, BCCIP, BCL2A1, BCL2L11, BCL3, BCLAF1, BCR, BEX2, BFAR, BHLHE40, BLOC1S2, BLOC1S4, BLOC1S6, BNIP2, BNIP3L, BRIX1, BRWD1, BTF3, BTF3L4, BTG1, BTG2, BUD31, BZW1, C12orf75, C16orf54, C18orf21, C18orf32, C19orf53, C1D, C1orf122, C1orf52, C3orf38, C8orf33, C9orf78, CALHM6, CALM1, CAMK2D, CAMK4, CAMLG, CAMTA1, CAND1, CANT1, CAPZA2, CARD19, CASK, CBLL1, CBX4, CCDC12, CCDC28A, CCDC47, CCDC59, CCDC91, CCNG1, CCNG2, CCNH, CCNT1, CCNY, CCR4, CD28, CD44, CD47, CD5, CD55, CD59, CD74, CD83, CDC14A, CDC40, CDC42, CDC42SE2, CDC73, CDCA4, CDK17, CDKN1A, CDKN1B, CDKN2AIP, CDKN2D, CDR2, CDS2, CDV3, CEBPB, CEBPZ, CELF2, CEMIP2, CFD, CFL2, CGRRF1, CHCHD2, CHD1, CHIC2, CHLSN, CHMP2B, CHPT1, CHRAC1, CHST11, CIRSR, CKAP4, CKS2, CLC, CLP1, CMC1, CMTM6, CNBP, CNOT6L, CNOT7, CNOT8, CNOT9, CNST, COG3, COMMD2, COMMD5, COMMD6, COP1, COPB1, COPS2, COPS3, COPS4, COPS9, COQ10B, COX16, COX17, COX4I1, COX6A1, COX7A2, COX7C, COX8A, CPQ, CREBBP, CREBRF, CREM, CRKL, CRLF3, CRNKL1, CRTAP, CRY2, CRYBG1, CRYL1, CSGALNACT1, CSGALNACT2, CSNK1A1, CSNK1G3, CSRNP1, CST7, CSTF1, CTDSPL2, CTNNB1, CTSH, CTSW, CUL2, CUL3, CUL5, CXCR3, CYB5R3, CYCS, CYLD, CYTIP, DAZAP2, DBF4, DBNDD2, DCAF16, DCP2, DCTN4, DCTN6, DCUN1D5, DDA1, DDIT3, DDIT4, DDX21, DDX24, DDX28, DDX3X, DDX47, DDX6, DEDD2, DEGS1, DENND10, DENND6A, DERL1, DERL2, DHRS3, DHX40, DHX8, DIABLO, DIS3, DLD, DMTN, DNAJA1, DNAJA2, DNAJB1, DNAJB6, DNAJB9, DNTTIP2, DPM1, DPP8, DTD1, DUSP1, DUSP11, DUSP12, DUSP16, DUSP2, DUSP5, DYM, DYNLT1, DYNLT3, DYRK1A, EAPP, ECD, EEF1B2, EEF1D, EHD4, EID1, EID2, EIF1, EIF1AD, EIF1AX, EIF1B, EIF2A, EIF2AK3, EIF3A, EIF3E, EIF3F, EIF3L, EIF3M, EIF4A3, EIF4B, EIF4E, EIF4E2, EIF5, EIF5A, ELF1, ELF2, ELMO1, ELOA, ELOB, ELOC, ELOVL5, EMC10, EMC3, EMC6, EMC7, EPC2, ERH, ERN1, ETF1, EVI2A, EXOSC6, EXOSC9, EZR, FAM107B, FAM161B, FAM168B, FAM177A1, FAM32A, FAM53C, FAS, FASN, FASTKD5, FAU, FBXL12, FBXL14, FBXL17, FBXL3, FBXO25, FBXO28, FBXO3, FBXO33, FBXO34, FBXO7, FCER1A, FEM1B, FEN1, FHL1, FOS, FOSL2, FOXJ3, FOXN3, FOXO1, FOXP1, FRAT1, FRAT2, FSAF1, FTH1, FTL, FURIN, FXR1, FYTTD1, FZR1, G3BP2, GABARAPL1, GABPB1, GADD45A, GADD45B, GALNT1, GAPDH, GAR1, GATA3, GCC1, GDE1, GEMIN4, GLIPR1, GLO1, GLUL, GMEB2, GMPS, GNA12, GNA13, GNAI3, GNAQ, GOLGA7, GOLPH3, GOLT1B, GORASP2, GOSR1, GPN1, GPN2, GPR132, GPR18, GPR183, GPX4, GRPEL1, GRWD1, GSK3B, GSPT1, GTF2A2, GTF2B, GTF2E2, GTPBP4, GYG1, GZMK, H1-2, H2AJ, H2AX, H3-3B, HAUS2, HAUS3, HBA1, HBA2, HBB, HBP1, HEBP2, HERPUD1, HIF1A, HINT1, HIVEP1, HLA-A, HLA-C, HLA-DQA1, HLA-DQB1, HLA-DRA, HLA-F, HMGB2, HNRNPA0, HNRNPA1L3, HNRNPLL, HNRNPUL1, HPS6, HSD17B11, HSP90AA1, HSPA13, HSPA14, HSPA4, HSPA5, HSPA9, HUS1, ICAM3, ICOS, IDI1, IER2, IER5, IFNAR1, IFNGR1, IFRD1, IGLL5, IKZF5, ILF2, IMP3, IMPA1, ING3, INPP4B, INPP5K, INSIG1, INTS12, IP6K1, IREB2, IRF1, IRF2BP1, IRF2BP2, IRS2, ISCA1, ISG20L2, IST1, ITFG1, ITGB1, ITM2A, ITM2B, ITPKB, JADE1, JAGN1, JAZF1, JCHAIN, JMJD6, JOSD1, JUN, JUND, KANSL2, KAT6A, KAT7, KBTBD2, KCMF1, KCNQ1, KCTD10, KCTD2, KCTD20, KCTD5, KDM2A, KDM6A, KDM6B, KGD4, KIAA1143, KIF5B, KLF10, KLF11, KLF16, KLF2, KLF3, KLHL24, KLHL28, KLRB1, KMT2E, KPNA3, KPNA4, KRAS, KRR1, KRT1, KRT10, LAMTOR3, LAMTOR5, LAPTM4A, LAPTM5, LEPROTL1, LGALS3, LITAF, LLPH, LMNB1, LRBA, LRIG1, LRRC59, LRRC75A, LRRC8C, LSM1, LSR, LTAP1, LYN, LYPD3, LYRM2, LYSMD2, LYZ, MAD2L1BP, MAFK, MAGOH, MALSU1, MAML2, MAP1LC3B, MAP3K3, MAP3K8, MAPK1IP1L, MAPKAP1, MAPRE1, MARCHF7, MARCHF8, MATR3, MAX, MBD5, MBIP, MCFD2, MCM6, MCPH1, MDM2, MED10, MED13, MED13L, MED27, MED28, MED30, MED4, MED6, MEF2D, MEPCE, METAP2, METRNL, METTL16, METTL9, MEX3C, MFSD11, MFSD6, MGAT4A, MGAT5, MIDN, MIEF1, MIER1, MIMS2, MIS12, MKRN1, MLLT3, MMADHC, MMP24OS, MOAP1, MOB1A, MOB4, MORF4L1, MPC1, MPC2, MPHOSPH10, MPP7, MRFAP1, MRFAP1L1, MRM3, MRPL10, MRPL13, MRPL22, MRPL27, MRPL3, MRPL33, MRPL39, MRPL44, MRPL47, MRPL49, MRPL53, MRPL54, MRPS10, MRPS18A, MRPS22, MRPS30, MRPS35, MRPS7, MSL2, MSRA, MTERF4, MTFP1, MTHFD2, MTMR6, MTPN, MUL1, MXD4, MXI1, MXRA7, MYADM, MYDGF, MZB1, MZT2B, NAA50, NAMPT, NCBP2AS2, NCK1, NCOA3, NCOA5, NCOA7, NDE1, NDEL1, NDRG1, NDUFA1, NDUFA5, NDUFAF4, NDUFB4, NDUFB9, NDUFC2, NDUFS5, NDUFV2, NEDD9, NENF, NFE2L2, NFIL3, NFKB1, NFKBIA, NFKBIB, NFU1, NGDN, NGRN, NIFK, NINJ1, NIP7, NIPA2, NIPSNAP2, NKAPD1, NMD3, NME2, NOB1, NOL7, NPC2, NPM1, NR1D2, NR1H2, NR3C1, NR4A1, NR4A2, NRAS, NRBF2, NRBP1, NRF1, NSA2, NSMCE2, NSMCE3, NTMT1, NUCKS1, NUDT21, NUDT4, NUP153, NUP54, NUS1, NXT1, ODC1, ORAI2, OSBP, OSER1, OSM, OST4, OTUD1, OTUD4, OTULINL, P2RY10, PAFAH1B1, PAFAH1B2, PAG1, PAIP1, PAIP2, PARL, PARVB, PASK, PATL1, PCGF5, PDCD4, PDCL3, PDE4B, PDE4D, PDP1, PDS5B, PELI1, PER1, PET100, PET117, PEX2, PFDN2, PFDN4, PFDN5, PFKFB3, PGRMC1, PGRMC2, PHAX, PHC2, PHF12, PHF3, PHF5A, PIK3CA, PIK3IP1, PIK3R1, PIM3, PIP4K2C, PITHD1, PITPNC1, PJA2, PLAA, PLEKHA2, PLEKHF2, PLIN2, PLIN3, PLK3, PLPP5, PMAIP1, PNO1, PNPLA8, PNRC1, POLR1D, POLR2D, POLR2J, POLR2K, POLR2M, POMP, POP7, PPA1, PPIB, PPIF, PPM1A, PPM1B, PPP1CB, PPP1R15A, PPP1R15B, PPP1R16B, PPP1R8, PPP2CA, PPP2R5C, PPP3CA, PPP3R1, PPP4R3A, PPP6C, PPTC7, PRDM2, PRELID3B, PRKCB, PRKCH, PRKCQ, PRKX, PRMT2IP, PRNP, PRPF18, PRRC1, PSMA2, PSMA3, PSMB2, PSMC1, PSMC2, PSMD12, PSMD6, PSMD7, PSMG2, PTBP3, PTGER4, PTMA, PTP4A1, PTPMT1, PTPN1, PTPN4, PTRHD1, PWP1, PYM1, PYROXD1, QKI, QTMAN, RAB11FIP4, RAB14, RAB18, RAB1A, RAB21, RAB2A, RAB30, RAB35, RAB5A, RAB8B, RAB9A, RAC1, RACK1, RAD23B, RAE1, RALA, RANBP2, RAP2B, RAP2C, RARA, RASSF2, RASSF3, RB1CC1, RBBP6, RBM12, RBM18, RBM23, RBM27, RBM34, RBM38, RBM7, RBMXL1, RC3H2, RCE1, RCHY1, RCL1, RCN2, RDH14, REEP5, RELA, RELB, REST, RFC1, RFFL, RGCC, RGS1, RGS2, RHEB, RHNO1, RHOG, RHOH, RILPL2, RIOK3, RIPK2, RIT1, RLIG1, RNASEH1, RNF11, RNF114, RNF125, RNF138, RNF139, RNF145, RNF19A, RNF19B, RNF25, RNF38, RNF4, RNF6, RNF7, RNMT, RO60, ROMO1, RORA, RPF1, RPL10A, RPL11, RPL12, RPL15, RPL17, RPL18, RPL18A, RPL22, RPL23, RPL24, RPL26, RPL27, RPL27A, RPL29, RPL30, RPL31, RPL32, RPL34, RPL35, RPL35A, RPL36, RPL36AL, RPL37, RPL37A, RPL38, RPL39, RPL5, RPL6, RPL7, RPL7L1, RPL8, RPL9, RPLP2, RPS10, RPS13, RPS14, RPS15, RPS15A, RPS16, RPS17, RPS20, RPS21, RPS23, RPS24, RPS26, RPS27A, RPS28, RPS29, RPS5, RPS7, RPUSD2, RRAGA, RRM1, RRN3, RSBN1, RSF1, RSL1D1, RSL24D1, RSRC2, RUNX3, RWDD1, S100A4, S100A8, S100A9, S1PR1, S1PR4, SAMSN1, SAP18, SAP30BP, SAR1A, SARAF, SBDS, SC5D, SCAF8, SCAND1, SDCBP, SDE2, SDF2, SEC11C, SEC14L1, SEC14L2, SEC23A, SEC61B, SEC61G, SEC62, SECISBP2L, SELENOK, SELENOM, SELENOS, SELENOT, SELENOW, SERINC1, SERINC5, SERP1, SESN3, SETD1B, SF3A1, SF3B5, SF3B6, SFPQ, SFXN1, SGK1, SGTB, SH2B3, SH2D1A, SH3GLB1, SHOC2, SIAH2, SIK1, SINHCAF, SIRT1, SIVA1, SKI, SLA, SLAIN1, SLBP, SLC16A3, SLC25A26, SLC25A36, SLC25A5, SLC2A1, SLC2A3, SLC35D2, SLC35E1, SLC38A2, SLC39A8, SLC3A2, SLC40A1, SLC41A3, SLC5A6, SLC61A1, SLC66A2, SLC7A5, SLCO3A1, SLIRP, SLU7, SMAD7, SMAP2, SMC3, SMCR8, SMIM12, SMIM15, SMIM19, SMIM26, SMNDC1, SMU1, SNN, SNRK, SNRNP27, SNRPB, SNRPB2, SNRPD1, SNRPE, SNRPF, SNRPG, SNU13, SNW1, SNX12, SNX2, SNX29, SOCS1, SOS2, SP3, SPATA13, SPCS3, SPINT2, SPOCK2, SPPL3, SPRING1, SPTY2D1, SQSTM1, SRGN, SRP19, SRP68, SRPK2, SRPRB, SRSF3, SRSF7, SS18L2, SSR2, SSR3, STARD10, STARD7, STAT3, STAU1, STAU2, STK17A, STK17B, STRAP, STX11, SUB1, SUMO1, SUMO2, SUMO3, SUPT4H1, SVBP, SVIP, SYAP1, SYF2, SYPL1, SYS1, TACO1, TADA2B, TAMALIN, TANK, TBC1D15, TBC1D31, TBPL1, TCP11L2, TDG, TENT4B, TENT5C, TERF1, TERF2, TERF2IP, TFAM, TFG, TFIP11, TGFB1, TGFBR2, TGFBR3, TGIF1, TGIF2, THAP12, THAP7, THRAP3, THUMPD1, THUMPD3, TIAM1, TIFA, TIMM10B, TIMM17A, TIMP1, TIPARP, TLE3, TLNRD1, TM2D2, TM2D3, TMA7, TMBIM1, TMCC1, TMED10, TMED2, TMED7, TMEM127, TMEM167A, TMEM167B, TMEM185B, TMEM243, TMEM245, TMEM263, TMEM50A, TMEM70, TMEM9B, TMX4, TNFRSF1B, TNIK, TNPO1, TOE1, TOMM20, TOMM22, TOMM5, TOMM7, TOMM70, TOR1AIP1, TP53BP2, TPM4, TPRG1L, TRAF3, TRAK1, TRAM1, TRAPPC2L, TRIAP1, TRMO, TRMT10C, TSFM, TSG101, TSHZ1, TSN, TSPAN18, TSPYL1, TSR2, TTC39C, TUBA1A, TUBA4A, TUBB4B, TVP23B, TWF1, TXNDC11, TXNDC5, TYW1, UAP1, UBA52, UBAP1, UBASH3B, UBE2B, UBE2D3, UBE2G1, UBE2H, UBE2J1, UBE2K, UBE2N, UBE2S, UBE3A, UBL3, UBQLN1, UMAD1, UPRT, UQCR11, UQCRB, UQCRFS1, USP1, USP10, USP12, USP3, USP36, USP38, USP9X, UTP23, UTP3, UTP4, UVRAG, UXT, VAMP3, VAPA, VDAC1, VEZF1, VIRMA, VOPP1, VPS26A, VPS37B, VPS4B, VRK1, VTI1A, WBP11, WDR20, WDR33, WDR43, WDR45B, WDR48, WDR74, WDR82, WDR89, WHAMM, WSB2, WTAP, WWP1, YBX1, YBX3, YEATS4, YIPF5, YJU2, YME1L1, YPEL5, YRDC, YTHDF2, YTHDF3, YWHAG, YWHAZ, ZBTB10, ZBTB18, ZBTB2, ZBTB35, ZBTB7A, ZC3H12A, ZC3H15, ZC3H7A, ZCCHC10, ZDHHC20, ZFAND2A, ZFAND3, ZFAND5, ZFP36, ZFP36L2, ZFP91, ZFR, ZMIZ1, ZNF148, ZNF207, ZNF24, ZNF264, ZNF274, ZNF277, ZNF317, ZNF331, ZNF362, ZNF394, ZNF395, ZNF410, ZNF506, ZNF511, ZNF622, ZNF639, ZNF644, ZNF800, ZNF830, ZNF92, ZPR1, ZRANB1, ZSCAN25

Column: pone.0141171.s004.xls-Genes_Down_mRNA-Unnamed_9
Genes (659): AAK1, ABCA7, ABCF3, ABCG1, ABHD17B, ACIN1, ACSL3, ACTN1, ADNP2, ADPRS, AFF4, AHCTF1, AK5, AKAP8, ALG13, ANAPC2, ANKHD1, ANKRD12, ANKRD13D, ANO9, AP1G1, APBB1, APPL2, ARFGAP1, ARHGAP5, ARHGEF18, ARHGEF7, ARID1B, ARID4B, ARID5A, ARIH1, ARL4C, ARMH1, ARRDC2, ASB8, ASXL1, ATG16L1, ATG4D, ATG9A, ATP2B1, ATXN1L, ATXN7, B4GALT1, BACH2, BAG3, BAZ2A, BBX, BCL11B, BCL3, BCL9L, BCLAF1, BIRC3, BMAL1, BNIP3L, BPTF, BRD1, BRD4, BROX, BSDC1, BTG1, C16orf54, C1orf52, CAMK2D, CAMK4, CARMIL2, CASP8, CBX4, CCAR1, CCDC137, CCDC88C, CCNH, CCNL1, CCNL2, CCNT1, CCNT2, CCR4, CCR7, CD28, CD5, CD55, CD83, CDK11A, CDK12, CDK16, CDK17, CDKN1B, CDR2, CEBPZ, CELF1, CELF2, CEMIP2, CHD1, CHD2, CHD3, CHD8, CHERP, CHMP7, CIRSR, CLASRP, CLC, CLK1, CLK3, CLK4, CNOT6L, CNTRL, COG1, COG3, COQ8A, CORO7, CREBBP, CREBZF, CREM, CRNKL1, CRY2, CRYBG1, CSGALNACT2, CSNK1D, CSRNP1, CTC1, CTDSPL2, CTNNB1, CUL5, CWF19L1, CXCR4, CYTH1, DBF4, DCAF16, DCAF8, DCTN4, DCTN6, DDIT3, DDX21, DDX24, DDX3X, DDX47, DDX56, DDX6, DENND4B, DENND6A, DGCR2, DGKA, DGKD, DHRS3, DHX15, DHX30, DHX36, DHX38, DHX8, DIP2A, DIS3, DIS3L2, DMTF1, DNAJA2, DNAJB1, DNAJB6, DOCK10, DPH1, DUS3L, DUSP11, DUSP5, DYNLT1, DYRK1A, EDC4, EEIG1, EIF1B, EIF2AK3, EIF2B5, EIF5, EML4, ERCC3, ERCC5, ERCC6L2, ETF1, EZH1, EZR, FAM133B, FAM177A1, FAM193A, FAM193B, FAM76B, FANCA, FASN, FASTKD5, FBXL3, FBXO3, FBXO33, FBXO34, FCER1A, FCHO1, FCHSD1, FHIP2B, FHIT, FNBP4, FOSL2, FOXK1, FOXP1, FRYL, FTH1, FURIN, FZR1, G3BP2, GABARAPL1, GADD45A, GADD45B, GCC1, GCC2, GET4, GGA3, GIGYF2, GLUL, GMEB2, GNAQ, GOLGA8B, GOLT1B, GOSR1, GPCPD1, GPR132, GPR18, GPR183, GRAMD1A, GRWD1, GSPT1, GTF2B, GTF3C1, GTPBP4, HAUS3, HBP1, HDAC10, HECTD1, HERC1, HGS, HIF1A, HIP1R, HIPK1, HIVEP1, HLA-DQB1, HLA-DRA, HLA-F, HNRNPH1, HSPA13, HSPA9, ICOS, IDI1, IFNGR1, IFRD1, IKZF5, IL11RA, IL4R, IL6ST, ING5, IP6K1, IQSEC1, IREB2, IRF2BP2, IRS2, ISCA1, IST1, ITPKB, JADE1, JMJD1C, JMJD6, JOSD1, JUN, JUND, KANSL2, KAT6A, KBTBD2, KCNQ1, KCTD5, KDM2A, KDM3A, KDM3B, KDM6A, KDM6B, KHNYN, KLF16, KLF3, KLHDC2, KLHL24, KMT2D, KMT2E, KRI1, LAMTOR3, LEPROTL1, LFNG, LIMK2, LMBR1L, LPAR2, LPIN1, LRIG1, LRRC37B, LSG1, LTBP3, LUC7L, LUC7L3, LYPD3, LZTR1, MAFK, MAML1, MAML2, MAN2C1, MAP2K7, MAP3K14, MAP4K4, MAPK1IP1L, MAPK8IP3, MAU2, MBIP, MED13L, MED17, MED6, MEF2D, MEPCE, METRNL, METTL16, MGAT5, MIDEAS, MIDN, MPHOSPH10, MPP7, MRM3, MRPL38, MSL2, MTERF4, MTFP1, MTMR6, MUTYH, MXI1, MYBBP1A, MYO15B, NAA16, NAXD, NCOA5, NDEL1, NDST2, NECAP1, NEMF, NFE2L2, NFKB1, NFKB2, NFKBIZ, NFRKB, NGDN, NIPBL, NISCH, NLRC5, NLRP1, NOL11, NOL4L, NOL6, NOL8, NOP2, NOP58, NR1D2, NR1H2, NR2C2, NR3C1, NR4A2, NUP153, NUP54, NXF1, OGA, OGT, OSBP, OSER1, OSM, P2RY10, PAFAH1B2, PAG1, PAN3, PARP6, PASK, PCNX1, PCNX3, PDCD4, PDE4B, PDE4D, PDE7A, PDP1, PELI1, PER1, PFKFB3, PGAP6, PGGHG, PGRMC2, PHC3, PHF12, PHF3, PHRF1, PIGG, PIK3CA, PIK3CD, PIK3IP1, PIK3R1, PILRB, PIM3, PIP4P1, PKD1, PLA2G6, PLCD1, PLCG1, PLEKHA2, PLK3, PNN, PNPLA2, PNPLA8, POLR3E, POLRMT, PPAN, PPARD, PPIG, PPP1CB, PPP1R16B, PPP1R35, PPP4R3A, PRDM2, PRP4K, PRPF38B, PRPF39, PRRC2C, PTCD3, PTGER4, PTP4A1, PWP2, QRICH1, R3HDM2, RAB11FIP4, RAB21, RAB30, RAB43, RAB8B, RABGGTB, RAE1, RAF1, RANBP2, RANGAP1, RAPGEF6, RASGRP2, RASSF3, RB1CC1, RBBP6, RBM12, RBM23, RBM25, RBM26, RBM38, RBM39, RBM5, RCL1, RELA, RERE, REV1, REXO1, RFC1, RGCC, RGS1, RGS2, RHOH, RHOT2, RNF125, RNF138, RNF166, RNF19A, RNF25, RNF4, RNF44, RNMT, ROCK1, RORA, RPS6KB1, RRN3, RSF1, RSRC2, RSRP1, RYK, S1PR1, SAFB2, SAMSN1, SAP30BP, SARAF, SART3, SATB1, SBNO2, SC5D, SCAF8, SDCBP, SDE2, SEC14L2, SEC62, SECISBP2L, SELENOK, SELENOO, SEMA4D, SERINC1, SERINC5, SESN1, SESN3, SETD1B, SETD2, SETD5, SF1, SFI1, SFPQ, SFXN1, SGSH, SGSM2, SGTB, SIAH2, SIK1, SIK3, SIN3A, SIN3B, SIRAL2, SIRT1, SKI, SLA, SLC12A6, SLC12A7, SLC20A1, SLC25A28, SLC25A36, SLC25A45, SLC2A3, SLC38A2, SLC5A6, SLC7A5, SLC7A6, SLC8B1, SMAD4, SMAD7, SMCR8, SMG6, SMNDC1, SMPD4, SNN, SNRK, SNX29, SOCS1, SPEN, SPOCK2, SPPL2B, SPTBN1, SPTY2D1, SQSTM1, SREBF1, SREK1, SRGN, SRRM1, SRRM2, SRSF11, SRSF2, SRSF6, SRSF7, STAT3, STK4, STMN3, SUN1, SUPV3L1, SYAP1, TAF1D, TAMALIN, TARDBP, TBC1D10A, TBC1D15, TCERG1, TCF20, TCP11L2, TFIP11, TGFBR2, TGIF1, TGIF2, THAP7, THRA, THRAP3, THUMPD1, TIAM1, TIMM10B, TIPARP, TLK2, TMC8, TMEM131L, TMEM245, TMEM259, TMEM63A, TNFAIP3, TNFRSF10B, TNFRSF25, TNIK, TNRC18, TOE1, TP53BP2, TPCN1, TRABD2A, TRAF1, TRAPPC14, TRERF1, TRIM13, TRMO, TRMT1, TRMT10C, TRMU, TSHZ1, TUBA4A, TUBGCP6, TUT4, UBE2B, UBE2H, UHRF2, UPF1, USF1, USP11, USP20, USP3, USP36, USP47, VAMP1, VIRMA, VPS37B, WDR20, WDR33, WDR43, WDR48, WDR74, WHAMM, WTAP, XAB2, YJU2B, YLPM1, YPEL5, YWHAG, ZBED5, ZBTB17, ZBTB18, ZBTB7A, ZC3H12A, ZC3H12D, ZC3H13, ZC3H7A, ZFP36, ZFYVE27, ZMIZ2, ZNF160, ZNF274, ZNF276, ZNF3, ZNF317, ZNF331, ZNF362, ZNF394, ZNF395, ZNF506, ZNF548, ZNF644, ZNF830, ZPR1, ZRANB1, ZSCAN18, ZSCAN25, ZZEF1

Column: pone.0141171.s004.xls-Genes_Down_mRNA-Unnamed_10
Genes (671): AAK1, AAR2, ABCA7, ABCF3, ABCG1, ABHD17B, ACBD3, ACIN1, ACTN1, ADNP2, ADPRS, AEN, AFF4, AHCTF1, AK5, AKAP8, ALG13, ANKHD1, ANKRD12, ANKRD44, AP1G1, APBB1, ARFGAP1, ARHGAP5, ARHGEF18, ARHGEF7, ARID1B, ARID4B, ARID5A, ARIH1, ARL4C, ARL8B, ARMH1, ARRDC2, ASB8, ASNSD1, ATF7IP2, ATG16L1, ATG4D, ATOSA, ATP2B1, ATXN1L, ATXN7, B4GALT1, BACH2, BAG3, BAG5, BAZ2A, BBX, BCAS2, BCL11B, BCL3, BCL9L, BCLAF1, BEX2, BIRC3, BMAL1, BNIP3L, BRD1, BROX, BRWD1, BSDC1, BTG1, C16orf54, C18orf21, C1orf52, CAMK2D, CAMK4, CARMIL2, CASK, CBX4, CCDC137, CCDC28A, CCDC59, CCNH, CCNL1, CCNL2, CCNT1, CCNT2, CCR4, CCR7, CD28, CD5, CD55, CD83, CDK12, CDK16, CDK17, CDKN1A, CDKN1B, CDR2, CEBPZ, CELF1, CELF2, CEMIP2, CGRRF1, CHD1, CHD2, CHPT1, CIRSR, CLASRP, CLC, CLK1, CLK3, CLK4, CLP1, CNOT6L, CNST, COG3, COL6A2, COQ10B, COQ8A, CREBBP, CREM, CRLF3, CRNKL1, CRY2, CRYBG1, CSGALNACT1, CSGALNACT2, CSNK1D, CSRNP1, CTC1, CTDSPL2, CTNNB1, CUL2, CUL3, CUL5, DBF4, DCAF16, DCTN4, DCTN6, DDIT3, DDX21, DDX24, DDX3X, DDX47, DDX56, DDX6, DENND6A, DGKA, DHRS3, DHX36, DHX38, DHX40, DHX8, DIS3, DMTF1, DNAJA2, DNAJB1, DNAJB6, DNTTIP2, DOCK10, DPH1, DPM1, DPP8, DUS3L, DUSP11, DUSP16, DUSP5, DYNLT1, DYRK1A, EAPP, EIF1, EIF1AD, EIF1B, EIF2AK3, EIF5, ELF1, ELF2, ELK4, ELMO1, ELOA, EML4, ERCC3, ERCC5, ETF1, EZR, FAM133B, FAM13A, FAM177A1, FAM193A, FAM193B, FAM53C, FAM76B, FANCA, FASN, FASTKD5, FBXL12, FBXL3, FBXO28, FBXO3, FBXO32, FBXO33, FBXO34, FCER1A, FCHSD2, FHIP2B, FNBP4, FOSL2, FOXJ3, FOXK1, FOXO1, FOXP1, FRYL, FTH1, FUBP1, FURIN, FZR1, G3BP2, GABARAPL1, GADD45A, GADD45B, GCC1, GCC2, GET4, GIGYF2, GLUL, GMEB2, GNAQ, GOLT1B, GOSR1, GPCPD1, GPR132, GPR18, GPR183, GRWD1, GSPT1, GTF2B, GTPBP4, HAUS3, HBA1, HBA2, HBB, HBP1, HEBP2, HECTD1, HIF1A, HIP1R, HIPK1, HIVEP1, HLA-DRA, HLA-F, HNRNPH1, HSPA13, HSPA9, ICOS, IDI1, IFNGR1, IFRD1, IKZF5, IL4R, IL6ST, ING3, IP6K1, IREB2, IRF2BP2, IRS2, ISCA1, IST1, ITPKB, JADE1, JMJD1C, JMJD6, JOSD1, JUN, JUND, KANSL2, KAT6A, KAT7, KBTBD2, KCNQ1, KCTD5, KDM2A, KDM3A, KDM3B, KDM5A, KDM6A, KDM6B, KHNYN, KIF5B, KLF11, KLF16, KLF3, KLHDC2, KLHL24, KMT2E, KRR1, LAMTOR3, LEPROTL1, LIMK2, LMBR1L, LPAR2, LRIG1, LRRC37B, LRRC8C, LSR, LUC7L, LUC7L3, LYPD3, MAFK, MAML1, MAML2, MAN2C1, MAP2K7, MAP3K1, MAP3K14, MAP4K4, MAPK1IP1L, MAPK8IP3, MAU2, MBD5, MBIP, MED13, MED13L, MED17, MED30, MED6, MEF2D, MEPCE, METRNL, METTL16, MGAT4A, MGAT5, MIDEAS, MIDN, MIEF1, MIER1, MIS12, MLLT3, MOAP1, MPHOSPH10, MPP7, MRM3, MSL2, MTERF4, MTFP1, MTMR6, MUL1, MXI1, MYO15B, NAMPT, NCOA3, NCOA5, NCOA7, NDEL1, NECAP1, NFE2L2, NFKB1, NFRKB, NGDN, NGRN, NINJ1, NIPBL, NLRP1, NOL11, NOL4L, NOP58, NR1D2, NR1H2, NR3C1, NR4A2, NRBF2, NSMCE3, NUP153, NUP54, NXF1, NXT1, OGA, OGT, OSBP, OSER1, OSM, OTUD4, OTULINL, P2RY10, PAFAH1B2, PAG1, PAN3, PARP6, PASK, PCF11, PCNX1, PDCD4, PDE4B, PDE4D, PDE7A, PDP1, PELI1, PER1, PFKFB3, PGGHG, PGRMC2, PHC1, PHC3, PHF12, PHF3, PHF5A, PIAS1, PIK3CA, PIK3CD, PIK3IP1, PIK3R1, PILRB, PIM3, PIP4P1, PKD1, PLA2G6, PLCG1, PLEKHA2, PLK3, PNN, PNO1, PNPLA8, POLR3E, PPAN, PPARD, PPIG, PPM1A, PPM1B, PPP1CB, PPP1R16B, PPP4R3A, PPP6R3, PRDM2, PRKCA, PRKCQ, PRNP, PRP4K, PRPF38B, PRRC2C, PSMD12, PTGER4, PTP4A1, PYROXD1, QRICH1, R3HDM2, RAB11FIP4, RAB21, RAB30, RAB5A, RAB8B, RABGGTB, RAE1, RANBP2, RAPGEF6, RASSF3, RB1CC1, RBBP6, RBM12, RBM23, RBM25, RBM27, RBM34, RBM38, RBM39, RBM5, RC3H2, RCAN3, RCE1, RCL1, RELA, RERE, REST, REV1, REXO1, RFC1, RGCC, RGS1, RGS2, RHOH, RHOT2, RLIG1, RNF125, RNF138, RNF145, RNF166, RNF19A, RNF25, RNF4, RNF6, RNMT, RO60, RORA, RPS17, RPS26, RPS6KB1, RRN3, RSBN1, RSF1, RSRC2, S1PR1, SAMSN1, SAP30BP, SAR1A, SARAF, SART3, SATB1, SBDS, SBNO2, SC5D, SCAF8, SDCBP, SDE2, SEC14L2, SEC62, SECISBP2L, SELENOK, SERINC1, SERINC5, SESN3, SETD1B, SETD2, SETD5, SF1, SFI1, SFPQ, SFXN1, SGSH, SGTB, SIAH2, SIK1, SIN3A, SINHCAF, SIRT1, SKI, SLA, SLC12A6, SLC20A1, SLC25A28, SLC25A36, SLC25A37, SLC2A3, SLC38A2, SLC5A6, SLC7A5, SLC7A6, SLU7, SMAD4, SMAD7, SMCR8, SMNDC1, SNN, SNRK, SNX29, SOCS1, SP3, SPATA13, SPEN, SPOCK2, SPTBN1, SPTY2D1, SQSTM1, SREBF1, SRGN, SRP68, SRRM1, SRRM2, SRSF11, SRSF2, SRSF6, STAT3, STK4, SUN1, SUPV3L1, SYAP1, SYPL1, TAF1D, TAMALIN, TBC1D10A, TBC1D15, TCERG1, TCF20, TCP11L2, TENT4B, TENT5C, TFIP11, TFRC, TGFBR2, TGIF1, TGIF2, THAP7, THRA, THRAP3, THUMPD1, TIAM1, TIMM10B, TIPARP, TLK2, TM2D3, TMEM131L, TMEM167B, TMEM245, TMEM63A, TNFRSF10B, TNFRSF25, TNIK, TOE1, TOR1AIP1, TP53BP2, TRAF1, TRERF1, TRIM13, TRMO, TRMT10C, TSPAN18, TTC3, TUBA4A, TUT4, TYW1, UBE2B, UBE2H, UHRF2, UPF1, USF1, USP11, USP15, USP3, USP36, USP47, UTP23, UVRAG, VAMP1, VIRMA, VPS37B, WBP11, WDR20, WDR33, WDR43, WDR48, WDR74, WHAMM, WTAP, WWP1, XAB2, YJU2, YJU2B, YPEL5, YTHDF1, YTHDF3, YWHAG, ZBTB10, ZBTB17, ZBTB18, ZBTB7A, ZC3H12A, ZC3H12D, ZC3H13, ZC3H7A, ZEB1, ZFAND2A, ZFP36, ZFP36L2, ZNF274, ZNF276, ZNF3, ZNF317, ZNF331, ZNF362, ZNF394, ZNF395, ZNF506, ZNF548, ZNF622, ZNF644, ZNF687, ZNF800, ZNF830, ZRANB1, ZSCAN18, ZSCAN25
